Source: Rummagene, which extracts columns of genes from supplementary tables. Genes are given as human symbols even where the study used another organism, and not in the table's order.

Genes (15): CD4 FAS CXCR5 CD86 ICOS CD19 PTPRC IL21R CD40 CD5 IL6 ICOSLG FCER2 IL21 CR2
Column: pone.0153059.s006.docx-0-ANTIBODY
Caption: multiparameter FACS analyses were performed using a BD LSRII instrument and antibodies listed in **S1 Table**  List of Antibodies used in FACS and ELISA.(DOCX)  Click here for additional data file

Paper: PMC4822786
